Paper: PMC12325802
Source: Rummagene, which extracts columns of genes from supplementary tables. Genes are given as human symbols even where the study used another organism, and not in the table's order.

Column: 41598_2025_12147_MOESM1_ESM.xlsx-TARDBP_iPSCs_total-Common_to_only_p_A382T_x_MNs_Ziff_et_al_2023_19_genes; 41598_2025_12147_MOESM1_ESM.xlsx-TARDBP_iPSCs_total-Unnamed_3
Genes (14): BRMS1L CHST9 CNGA3 IPCEF1 MNS1 MPHOSPH6 PAPLN PCDHA11 PCDHB5 PLPPR4 SALL1 SYT4 ZNF132 ZNF532

Column: 41598_2025_12147_MOESM1_ESM.xlsx-TARDBP_iPSCs_total-Common_to_only_p_G348C_x_MNs_Ziff_et_al_2023_27_genes; 41598_2025_12147_MOESM1_ESM.xlsx-TARDBP_iPSCs_total-Unnamed_5
Genes (17): BMP3 CES3 DPP7 EDAR GYG2 KCNC3 MSC MYO1B MYOZ1 PCDHGB6 SLC35A5 SLC7A11 SRSF1 TRIM24 TUFT1 ZBTB34 ZFP64

Column: 41598_2025_12147_MOESM1_ESM.xlsx-TARDBP_iPSCs_down-Common_to_only_p_A382T_x_MNs_Ziff_et_al_2023_8_genes; 41598_2025_12147_MOESM1_ESM.xlsx-TARDBP_iPSCs_down-Unnamed_3
Genes (8): BRMS1L CHST9 IPCEF1 MNS1 MPHOSPH6 PAPLN PLPPR4 SALL1

Column: 41598_2025_12147_MOESM1_ESM.xlsx-TARDBP_iPSCs_down-Common_to_only_p_G348C_x_MNs_Ziff_et_al_2023_9_genes; 41598_2025_12147_MOESM1_ESM.xlsx-TARDBP_iPSCs_down-Unnamed_5
Genes (8): BMP3 EDAR MSC PCDHGB6 SLC35A5 SLC7A11 SRSF1 TRIM24

Column: 41598_2025_12147_MOESM1_ESM.xlsx-Post-mortem_total-Common_to_all_14_genes; 41598_2025_12147_MOESM1_ESM.xlsx-Post-mortem_total-Unnamed_1
Genes (11): CCDC152 CHCHD2 GPR50 GSE1 MYH14 PCDHA13 PRKCD PUS7L RAD51C ZNF626 ZNF717

Column: 41598_2025_12147_MOESM1_ESM.xlsx-Post-mortem_total-Common_to_only_p_A382T_x_post-mortem_56_genes; 41598_2025_12147_MOESM1_ESM.xlsx-Post-mortem_total-Unnamed_3
Genes (47): ADCY2 ATAD3C ATP8B2 BRMS1L CASP1 CCDC125 CHCHD10 CHRNA5 CHST9 CLEC2B DEMA1 DFFB DGKB DUSP18 ENTREP1 EZHIP FOLH1 GDPD2 GRTP1 GTF2F2 HIF3A HM13 IGSF5 JAML LARGE1 LSM3 MCUB MPHOSPH6 NPIPB4 PBX1 PCDHA5 PDRG1 PIGL PKIB PLCD1 POTEE QSER1 RPS4Y1 RRAGB RSRP1 SALL1 TNS1 ZNF229 ZNF350 ZNF385A ZNF532 ZNF680

Column: 41598_2025_12147_MOESM1_ESM.xlsx-Post-mortem_total-Common_to_only_p_G348C_x_post-mortem_120_genes; 41598_2025_12147_MOESM1_ESM.xlsx-Post-mortem_total-Unnamed_5
Genes (88): ABHD17C ADGRD1 ANKRD33 ANOS1 AP3S1 ARHGAP25 ARL14EPL B3GALT6 CAMKK2 CAT CD4 CIART CNTN1 CNTNAP4 CRYZ CSRP2 CYP2C8 DCAF4 DPP4 DRC4 FAM3D FBXO4 FZD10 GYG2 HLA-DOA HMCN2 HRC HSPH1 IAH1 ITIH2 KCNA4 KCNC3 KIF19 LRIG1 LRRC34 LSR MMP25 MTLN MYO1B MYOZ1 NOXA1 NUDT12 OBSCN OMD PCDHA12 PCDHA8 PCDHGA8 PCDHGA9 PCDHGB7 PCGF3 PEX5 PLD6 PLXNA2 PNPLA4 PSTPIP2 PTP4A1 QNG1 RERE RIMS1 RPS29 SFRP4 SHISA6 SLC35A5 SLC7A11 SLCO1A2 SOX13 SOX15 SPARCL1 TFPI TLE1 TMEM106B TMEM161B TRABD2A TSTD1 TUFT1 TXNRD2 TYW3 XAF1 XPO1 XYLT1 YPEL2 ZFP64 ZNF300 ZNF486 ZNF558 ZNF69 ZNF835 ZNF875

Column: 41598_2025_12147_MOESM1_ESM.xlsx-Post-mortem_down-Common_to_only_p_A382T_x_post-mortem_15_genes; 41598_2025_12147_MOESM1_ESM.xlsx-Post-mortem_down-Unnamed_3
Genes (10): ATAD3C DUSP18 EZHIP FOLH1 MYH14 PCDHA5 PIGL POTEE RSRP1 SALL1

Column: 41598_2025_12147_MOESM1_ESM.xlsx-Post-mortem_down-Common_to_only_p_G348C_x_post-mortem_23_genes; 41598_2025_12147_MOESM1_ESM.xlsx-Post-mortem_down-Unnamed_5
Genes (16): ADGRD1 B3GALT6 CNTNAP4 FZD10 KIF19 MMP25 PCDHA12 PCDHA8 PLD6 RIMS1 SHISA6 TLE1 TXNRD2 XAF1 ZNF300 ZNF875

Column: 41598_2025_12147_MOESM1_ESM.xlsx-Post-mortem_up-Common_to_only_p_A382T_x_post-mortem_12_genes; 41598_2025_12147_MOESM1_ESM.xlsx-Post-mortem_up-Unnamed_3
Genes (12): ADCY2 CCDC152 CHRNA5 GRTP1 HM13 PBX1 PDRG1 PLCD1 PUS7L QSER1 ZNF385A ZNF680

Column: 41598_2025_12147_MOESM1_ESM.xlsx-Post-mortem_up-Common_to_only_p_G348C_x_post-mortem_24_genes; 41598_2025_12147_MOESM1_ESM.xlsx-Post-mortem_up-Unnamed_5
Genes (19): ANOS1 ARHGAP25 CD4 CIART CSRP2 FBXO4 GYG2 IAH1 LRRC34 MYOZ1 PCDHGB7 PNPLA4 PSTPIP2 PTP4A1 QNG1 RPS29 SOX15 TSTD1 TUFT1

Column: 41598_2025_12147_MOESM3_ESM.xlsx-Contrast1_up-FAM133A; 41598_2025_12147_MOESM3_ESM.xlsx-Contrast2_up-FAM133A
Genes (397): ABTB1 ACP4 ACSL4 ACSM2A ACVR2A ACVRL1 ADAM19 ADAT2 ADD1 AGBL2 AGO1 ALCAM ALPL AMBN ANKRD13A ANKRD34A ANXA5 AQP3 ARAP2 ARHGAP36 ARHGEF33 ARID3B ARK2C ARMCX2 ASB14 ASXL1 ATL1 ATP2B3 BACH1 BBX BCAT1 BCL9 BCO2 BMPER BMPR2 BRPF3 BRS3 BSCL2 BSN C1GALT1C1 C1QTNF7 CALHM5 CAMLG CARMIL1 CBX2 CCDC171 CCDC61 CCDC93 CCER1 CCN1 CCND2 CCNT1 CCP110 CD200 CDC42EP5 CDCA7L CDK13 CEACAM6 CENPI CEP162 CFAP251 CHIC1 CHN2 CHP1 CLU CLVS1 CNIH4 CNOT9 CNR2 CNTN2 COIL COL6A6 COMP CPD CPXM1 CREB1 CREB5 CREBRF CRKL CRYBB1 CTDSPL2 CUL5 CUX1 CYBB CYP2C18 DAAM1 DAG1 DENND4B DESI2 DKK3 DNHD1 DNM1L DTD2 EDEM1 EFNA1 EFNA2 EFNB3 EGR2 ELP2 EMID1 ENDOG ENOPH1 EPB41L1 EPB41L4B EPHA3 EPHA5 EPHB2 EPHB3 EPHB6 EPS8L2 EXOSC9 FAM114A1 FAM151B FAM161B FAM199X FAM209A FAM209B FAM216B FAM222A FAT4 FBXO11 FGD2 FHOD1 FIBIN FJX1 FMR1 FNDC3B FOXC1 FOXF1 FRAS1 FRY FST GAB4 GAPVD1 GOLGA6L9 GOLGA7B GPR173 GPR6 GPR61 GREB1 GRIN1 H2BC12 HEMK2 HEY2 HMGA2 HOXB7 HPS6 HS6ST3 IGF1 IGF1R IL1RAP IRAG1 ISOC1 JARID2 JPH3 KAT6B KCNC1 KHDRBS1 KHDRBS3 KIF20A KLF13 KLHL29 KLRC2 KRABD2 KYAT3 LAMC1 LANCL3 LENG9 LNPEP LRIT3 LRP1B LRRC14 LRRC27 LRRC4 LRRC47 LYST LZTR1 MAP2 MAP3K13 MAP3K3 MAP7D3 MARCHF3 MATN1 MBD3L1 MCAM MDM4 MED12L MED13L MGAT5 MGP MMP2 MOB4 MOCS2 MON2 MPI MRTO4 MSANTD4 MSL2 MX1 MXI1 MYCL MYOCD MYOT NALF2 NBEA NBL1 NFASC NFIA NHS NIPBL NOL3 NOTCH1 NOTCH4 NPTX2 NR4A3 NRBF2 NRP2 NTRK2 NUDT7 NUFIP1 OLFML2B ONECUT3 ORMDL1 PAN2 PAPOLA PCDH17 PCDHA1 PCDHA10 PCDHA11 PCDHA12 PCDHA13 PCDHA2 PCDHA3 PCDHA4 PCDHA5 PCDHA6 PCDHA7 PCDHA8 PCDHA9 PCDHAC1 PCDHAC2 PDCD6IP PDE3A PELI2 PELI3 PF4 PGR PHF13 PHF20L1 PITPNM3 PKP4 PLCB1 PLCG2 PLCXD1 POGZ POLH POP7 POU2F1 POU3F3 PPARGC1B PPID PPIH PRMT8 PRRT2 PRSS35 PRSS38 PTCHD1 PTEN PTGS2 PTK7 PURB RAB11FIP3 RAB13 RAB1B RAD54L RAN RARG RASEF RBM15B RBM33 RDH10 RELB RERGL RGS7BP RHOQ RHOT1 RIC8B RNF103 RNF157 RNF214 ROBO2 RPS6KC1 RRN3 SAMD5 SAP30BP SBK1 SDCCAG8 SECISBP2 SEMA6D SENP7 SERF2 SGCD SGIP1 SH2D4A SH3PXD2A SHC4 SKI SKOR1 SLC15A4 SLC16A9 SLC39A10 SLC39A9 SLC48A1 SLC5A1 SLC9A6 SMOC1 SMYD5 SOCS5 SPECC1L SPN SPRED1 SRGAP2 SRRM1 SSBP3 ST7 STARD8 STEAP3 STOM STX16 SUV39H1 SYT6 SYTL4 SZRD1 TACC2 TADA2A TAF5 TAOK1 TBL1Y TBX15 TCF20 TCL1A TCTN2 TEAD4 TENM1 THPO THSD1 TM4SF18 TMEM178B TMEM182 TMEM270 TMEM38B TMTC2 TMTC3 TNFAIP2 TNFRSF10A TNFRSF1B TNFSF9 TNS3 TOGARAM1 TRIM24 TRIM67 TSHZ1 TTC39A TTC8 TTYH1 TXLNG UBA52 UBASH3B UBE2K UNC80 UNK VPS26A VRTN VWC2L WDR5B WDR97 WFDC13 WT1 YPEL5 ZBTB38 ZDHHC15 ZDHHC17 ZFHX4 ZFP91 ZNF12 ZNF175 ZNF222 ZNF229 ZNF300 ZNF343 ZNF526 ZNF644 ZNF654 ZNF831 ZNF880 ZNFX1 ZNRF3

Column: 41598_2025_12147_MOESM3_ESM.xlsx-Contrast3_up-AC069368_3
Genes (453): ABHD1 ACLY ACSM2A ACVR2A ADAM19 ADAMDEC1 ADAT2 ADCY2 ADD1 AGK AGO1 AHCYL1 AHSA1 ALCAM ALDH1B1 ALG10B ALOX5 ALPL ANGPT1 ANKRD13A ANKRD44 ANKRD6 ANKRD63 ANO4 APOC2 AQP4 ARAP2 ARHGAP36 ARHGEF10 ARHGEF33 ARID3B ARL10 ARSD ASAP2 ATG10 ATP1B4 ATP2B3 ATP5MC3 ATP6V0B BCL2L1 BCL9 BCO2 BEAN1 BEND2 BHLHE22 BLCAP BOLA1 BPTF BRD10 BRPF3 BSCL2 C2CD4D CA5B CAMLG CAPN12 CCDC191 CCDC3 CCDC42 CCER1 CCND2 CCNT1 CCP110 CD200 CDK13 CFHR5 CHD9 CHN2 CHP1 CHST2 CHSY3 CIZ1 CKAP5 CLDN8 CLEC16A CLIP2 CLK2 CLOCK CLPSL2 CLU CNOT9 CNR2 CNTN2 CPD CPXM1 CRB2 CREB1 CREB5 CRKL CSRNP3 CUX1 CYBB CYP2C18 CYP7B1 DAG1 DCAF12L2 DCAF8L1 DCAF8L2 DEF6 DENND4B DLGAP4 DMRTA2 DNAH1 DNAJB5 DPF2 DPP6 DPPA4 DSC2 DSG3 DTD2 EDEM1 EFNA2 EFNB3 EIF2B3 ELP2 EPHA5 EPHB2 EPHB3 EPHB6 EPPK1 EXO5 EXOSC9 FABP2 FAM120C FAM161B FAM199X FAM216B FAM222A FBXL17 FIBIN FJX1 FKBP9 FNDC3B FOXC1 FOXF1 FRAS1 FREM1 FRY FUT4 GAB4 GABRP GAPVD1 GLTPD2 GOLGA6L9 GPR6 GPR61 GPR65 GREB1 GRIK2 GSDMC GTF2E1 GUCY2F GYG2 H2AC15 H2AC18 HEY2 HJV HMGA2 HOXB7 HTR2C HTR5A HUNK IGF1 IL12RB2 IL1RAP IL1RAPL1 IL6R IPO4 IQCJ IRAG1 ISOC1 ITGA2 JARID2 JMJD8 JPH3 KCNA10 KCNJ3 KDM4A KHDRBS1 KHDRBS3 KIF20A KIF4A KLC2 KLHL15 KLHL29 KMT2A KMT5A KRT24 KRTAP20-4 LAG3 LAMTOR3 LANCL3 LBH LDLRAD2 LENG9 LGI1 LHX4 LHX6 LIN28B LIPE LNPEP LONP1 LRIT3 LRRC14 LRRC4 LRRN4CL LST1 MAGEA4 MAOA MAP1LC3B2 MAP3K13 MAP3K3 MAPDA MAPK8IP2 MARCHF3 MATN1 MBD3L1 MDM4 MECP2 MED13L MEGF11 MET MGP MICAL3 MIEN1 MND1 MOBP MOCS2 MOSPD2 MPI MRPL17 MRTO4 MSL2 MUSTN1 MXI1 MYBBP1A MYO1D MYOCD MYPN NALF2 NBEA NBL1 NFIA NFX1 NGFR NHS NHSL3 NIPBL NOL3 NOTCH1 NPRL3 NRBF2 NSFL1C NTRK2 ONECUT3 OR10C1 OR51F2 OR5T1 OR9I1 PAN2 PAPLN PCDH17 PCDHGA1 PCDHGA10 PCDHGA11 PCDHGA12 PCDHGA2 PCDHGA3 PCDHGA4 PCDHGA5 PCDHGA6 PCDHGA7 PCDHGA8 PCDHGA9 PCDHGB1 PCDHGB2 PCDHGB3 PCDHGB4 PCDHGB6 PCDHGB7 PCDHGC3 PCDHGC4 PCDHGC5 PCMTD2 PDCD6IP PDE3A PDPN PELI2 PELI3 PGAM4 PGR PHF13 PHF20L1 PHKA1 PITPNM3 PLAA PLCB1 PLCD3 POGZ POLH POLN POU2F1 POU3F3 PPARGC1B PPP1R2 PRICKLE3 PRKAR2B PROCA1 PROKR2 PRSS38 PSG3 PSMA1 PSMA3 PSMB1 PTCHD1 PTEN PTK2B PURB PXN RAB11FIP3 RAB13 RAB37 RAB39B RAD23A RAD54L RAP1A RAPGEF4 RARG RASGRP1 RBM14 RBM15B RDH10 RELB RELT RERG RGPD3 RGPD4 RGS7BP RHOB RHOBTB3 RHOT1 RIC8B RNF170 RNF4 RPL13A RPS6KC1 S1PR1 SAMD5 SATB2 SAXO2 SEC14L5 SECISBP2 SERF2 SERPINA1 SETMAR SEZ6 SGIP1 SH2D4A SH3GL1 SH3PXD2A SKI SKOR1 SLC17A3 SLC39A10 SLC39A9 SLC48A1 SLC4A10 SLC75A1 SLC9A3 SLC9A5 SLC9A6 SMOC1 SMTNL1 SMYD5 SNUPN SPECC1L SPRED1 SRC SRRM1 SSBP3 ST6GALNAC2 ST7 STIMATE-MUSTN1 STK40 SULT1C3 SURF1 SV2B SYT6 SZRD1 TAF5 TAOK1 TBX15 TCF12 TCF20 TCF24 TEX19 THPO TKT TLR8 TMC6 TMEM178B TMEM38B TMTC2 TNFRSF10D TOMM20L TRAK1 TRDN TRIM24 TRIM67 TSPAN18 TTC31 TTLL6 TTYH1 TYW2 UBA52 UBE2K UBL4A USP9X UTP15 UVRAG VPS13B VRTN VWC2L WASF3 WDR11 WDR48 WDR97 WFDC13 WNT10A WSCD2 XIRP2 YPEL5 ZBTB38 ZDHHC17 ZFHX4 ZFP62 ZFP91 ZFPM2 ZNF264 ZNF280C ZNF436 ZNF525 ZNF526 ZNF600 ZNF611 ZNF654 ZNF717 ZNF774 ZNF800 ZNF808 ZNF821 ZNF831 ZNRF3 ZSCAN1

Column: 41598_2025_12147_MOESM3_ESM.xlsx-Overlap_up-CNR2
Genes (180): ACSM2A ACVR2A ADAM19 ADAT2 ADD1 AGO1 ALCAM ALPL ANKRD13A ARAP2 ARHGAP36 ARHGEF33 ARID3B ATP2B3 BCL9 BCO2 BRPF3 BSCL2 CAMLG CCER1 CCND2 CCNT1 CCP110 CD200 CDK13 CHN2 CHP1 CLU CNOT9 CNTN2 CPD CPXM1 CREB1 CREB5 CRKL CUX1 CYBB CYP2C18 DAG1 DENND4B DTD2 EDEM1 EFNA2 EFNB3 EPHA5 EPHB2 EPHB3 EPHB6 EXOSC9 FAM199X FAM216B FAM222A FIBIN FJX1 FNDC3B FOXC1 FOXF1 FRAS1 FRY GAB4 GAPVD1 GPR6 GPR61 GREB1 HEY2 HMGA2 HOXB7 IGF1 IL1RAP IRAG1 ISOC1 JARID2 JPH3 KHDRBS1 KHDRBS3 KIF20A KLHL29 LANCL3 LENG9 LNPEP LRIT3 LRRC14 LRRC4 MAP3K13 MAP3K3 MARCHF3 MATN1 MBD3L1 MDM4 MED13L MGP MOCS2 MPI MRTO4 MXI1 MYOCD NALF2 NBEA NBL1 NFIA NHS NIPBL NOL3 NRBF2 NTRK2 ONECUT3 PAN2 PCDH17 PDCD6IP PDE3A PELI2 PELI3 PGR PHF13 PHF20L1 PITPNM3 PLCB1 POGZ POLH POU2F1 POU3F3 PPARGC1B PRSS38 PTCHD1 PTEN PURB RAB11FIP3 RAB13 RAD54L RARG RBM15B RELB RGS7BP RHOT1 RIC8B RPS6KC1 SAMD5 SECISBP2 SERF2 SGIP1 SH2D4A SH3PXD2A SKI SKOR1 SLC39A9 SLC48A1 SLC9A6 SMOC1 SMYD5 SPECC1L SPRED1 SRRM1 SSBP3 ST7 SYT6 SZRD1 TAF5 TAOK1 TBX15 TCF20 THPO TMEM178B TMEM38B TMTC2 TRIM24 TRIM67 TTYH1 UBA52 UBE2K VRTN VWC2L WDR97 YPEL5 ZDHHC17 ZFHX4 ZFP91 ZNF526 ZNF654 ZNF831 ZNRF3

Column: 41598_2025_12147_MOESM6_ESM.pdf-2-Unnamed_0
Genes (17): CHCHD2 CHRNA2 EBF2 GPR50 GSE1 MRPL23 NNAT NUTM2F PCDHA13 PRKCD PTGDS RAD51C ZNF283 ZNF502 ZNF626 ZNF717 ZNF736
